Gene lists read by software from the paper's tables and supplementary files (Rummagene). Names were converted to human gene symbols, whatever the organism studied; row order is not kept.

Genes (37): ABO ACSL6 APOE ATP11A BCL11A CCR3 CD209 CRHR1 DPP9 EFNA4 ELF5 FOXP4 FUT2 HLA-DRB1 IFNA10 IFNAR2 IL10RB IL1RN KANSL1 LZTFL1 MAPT OAS1 OAS3 PLEKHA4 PLSCR1 RAVER1 RGMA RPL24 SLC22A31 SLC6A20 TAC4 THBS3 TMPRSS2 TRIM46 TYK2 XCR1 ZGLP1
Column: 41598_2024_Article_57982.nxml-Table_2-Closer_gene; 41598_2024_57982_MOESM2_ESM.xlsx-Supplementary_Table_10-Unnamed_3

Genes (66): APOE APOL1 ARHGAP27 ARL17B ATP11A BCL11A CCR3 CCR5 CCR9 CD14 CENPS CFAP73 DPP4 DPP9 FCGR2A FDX2 FOXP4 FURIN FUT2 FYCO1 HSD17B14 ICAM1 ICAM3 ICAM5 IFITM3 IFNA10 IFNAR1 IFNAR2 IRF3 IRF7 KANSL1 KLRC2 LZTFL1 MAPT MUC1 MX1 NAPSA NCOA4 NUCB1 OAS1 OAS3 OCLN PDE4A PIGN PLSCR1 PPP1R15A RPL24 SLC30A5 SLC6A20 SPDEF TAC4 TBK1 THBS3 TICAM1 TLR3 TLR7 TMEM65 TMPRSS2 TRIM46 TYK2 UGT2A1 UGT2A2 UNC93B1 WNT3 XCR1 ZNF561
Column: 41598_2024_Article_57982.nxml-Table_3-Gen; 41598_2024_57982_MOESM2_ESM.xlsx-Supplementary_Table_11-Supplementary_Table_11_Number_of_potential_pathogenic_variants_in_candidate_COVID-19_severity_and_long-COVID_genes; 41598_2024_57982_MOESM2_ESM.xlsx-Supplementary_Table_12-Supplementary_Table_12_Number_of_patients_with_potential_pathogenic_variants_per_gene_according_to_long-COVID_status

Genes (74): ACE2 APOE APOL1 ARHGAP27 ARL17B ATP11A BCL11A CCL2 CCR3 CCR5 CCR9 CD14 CENPS CFAP73 CXCR6 DPP4 DPP9 FBXL12 FCGR2A FDX2 FOXP4 FURIN FUT2 FYCO1 HSD17B14 ICAM1 ICAM3 ICAM5 IFITM3 IFNA10 IFNAR1 IFNAR2 IL10RB IRF3 IRF7 KANSL1 KLRC2 LZTFL1 MAPT MUC1 MX1 NAPSA NCOA4 NUCB1 OAS1 OAS2 OAS3 OCLN PDE4A PIGN PLSCR1 PPP1R15A RPL24 RTP3 SLC30A5 SLC6A20 SPDEF STH TAC4 TBK1 THBS3 TICAM1 TLR3 TLR7 TMEM65 TMPRSS2 TRIM46 TYK2 UGT2A1 UGT2A2 UNC93B1 WNT3 XCR1 ZNF561
Column: 41598_2024_57982_MOESM2_ESM.xlsx-Supplementary_Table_1-Supplementary_Table_1_Genes_selected_for_analysis_in_the_study_sample_based_on_literature_reference_association; 41598_2024_57982_MOESM2_ESM.xlsx-Supplementary_Table_8-Supplementary_Table_8_Sequencing_quality_for_candidate_genes

Genes (40): ABO ACE2 ACSL6 APOE ATP11A BCL11A CCHCR1 CCR3 CD209 DPP9 EFNA4 ELF5 FOXP4 FUT2 HLA-DRB1 IFNA10 IFNAR2 IL10RB IL1RN KANSL1 LZTFL1 MAPT OAS1 OAS3 PLEKHA4 PLSCR1 RAVER1 RGMA RPL24 SLC22A31 SLC6A20 TAC4 THBS3 TMEM65 TMPRSS2 TRIM46 TYK2 VSTM2A XCR1 ZGLP1
Column: 41598_2024_57982_MOESM2_ESM.xlsx-Supplementary_Table_2-Unnamed_2

Paper: PMC11009356
